Paper: PMC9013199
Gene lists read by software from the paper's tables and supplementary files (Rummagene). Names were converted to human gene symbols, whatever the organism studied; row order is not kept.

Column: v1.xml-Table_3-Unnamed_1
Genes (9): ATP11A, DPP9, DSP, FAM13A, IVD, MUC5B, STN1, TERT, ZKSCAN1
